Paper: PMC6474839
Source: Rummagene, which extracts columns of genes from supplementary tables. Genes are given as human symbols even where the study used another organism, and not in the table's order.

Column: v1.xml-Table_1-Gene_Symbol_Human
Genes (15): A1BG ADIPOQ F13A1 GALNT3 HS6ST1 IGLL1 JCHAIN LOXL1 MBL2 MMRN2 MYH2 NCMAP SHBG STAB1 VAMP5
